Paper: PMC4929062
Gene lists read by software from the paper's tables and supplementary files (Rummagene). Names were converted to human gene symbols, whatever the organism studied; row order is not kept.

Column: v1.xml-Table_1-PRMT
Genes (9): CARM1, PRMT1, PRMT2, PRMT3, PRMT5, PRMT6, PRMT7, PRMT8, PRMT9
